Paper: PMC11406974
Gene lists read by software from the paper's tables and supplementary files (Rummagene). Names were converted to human gene symbols, whatever the organism studied; row order is not kept.

Column: msystems.00873-24-s0004.xlsx-liver_DEGs-Table_S6_The_gene_list_of_differentially_expressed_genes_DEGs_of_liver_between_low_or_high_average_daily_gain_groups_LA_and_HA_n_6
Genes (77): ABO, ACTG2, ADCY7, AGR2, ANO9, AP1M2, ARHGEF16, ARHGEF19, BAIAP2L2, BANK1, BCAS4, BCL3, BHLHA15, CARD14, CCL25, CD24, CD8A, CD8B, CDH17, CDHR2, CHGA, CHMP4C, CHRM1, CLCN2, CLDN7, CNN1, CORO2A, ELF3, EPCAM, ESRP1, FCGBP, FLNC, GNLY, GPX2, GRHL1, IL10RA, IL1R2, ITGAD, ITGB2, KCNMA1, KLF5, MICAL2, MISP, MS4A1, MST1R, MUSTN1, MYB, MYO15B, MYO1G, MYO7B, NLRP6, PLXNB1, PRF1, PTGS1, RAP1GAP, REG4, RIPOR2, SAPCD2, SELL, SH2D1A, SLC44A4, SLCO4A1, SMOC2, SOWAHA, SPN, SRGN, TBX21, TM4SF20, TMEM154, TMEM176A, TMEM176B, TMEM54, TMPRSS2, TPSB2, VIL1, WNT2B, ZNF683
